Paper: PMC7507992
Gene lists read by software from the paper's tables and supplementary files (Rummagene). Names were converted to human gene symbols, whatever the organism studied; row order is not kept.

Column: MSB-16-e9443-s007.xlsx-EV5D-Dataset_EV5D_Yellowgreen_module_gene_significance_and_module_membership
Caption: 2008 on the post‐treatment tumor samples, which best reflect tumor response (Appendix Fig S2A, **Dataset EV5**)  Dataset EV5  Click here for additional data file
Genes (24): ABCF1, AK4, ALDH18A1, ATAD3A, CASP14, DHCR7, ECH1, EPPK1, FASN, GFPT1, GOPC, HMGB3, IARS1, ITPK1, LSS, MDN1, PPAT, PSMB7, PYCR1, RPL7, SDF4, SHMT2, SLC25A5, XPNPEP3
